Paper: PMC6156434
Gene lists read by software from the paper's tables and supplementary files (Rummagene). Names were converted to human gene symbols, whatever the organism studied; row order is not kept.

Column: Table_1.XLS-Supplementary_Table_1_Immune_Pa-Gene
Caption: to compare tumor and adjacent normal tissue in the patient cohort described in Table **1**  Click here for additional data file
Genes (709): IL26, UBC, IL3, IL13, IGLL1, CCL3L1, IL1R2, IL12RB1, IRGM, CD274, IL13RA1, IL1RAPL2, FEZ1, C1QB, CTAG1B, IFNA8, AXL, CTSG, TLR9, MAGEC1, ATF1, IRF3, TNFSF12, ITGA1, SPP1, PLA2G6, CD2, BCL2, C4B, NLRP3, CCL21, XCL2, ENG, TBX21, TARP, FCGR2B, ELANE, TFRC, KLRB1, ATG5, CXCR6, ITK, CEACAM1, FCGR3A, ARG2, VEGFC, IL1RN, LBP, HMGB1, LTA, CXCL5, CD79B, MAPK1, LCP1, MAPK14, TREM2, EWSR1, IFITM1, FUT5, SLAMF6, CSF2, F13A1, CSF1, CD22, CD3G, A2M, MS4A1, CTSH, MST1R, THBD, HLA-DRA, TPTE, CCL20, RRAD, AKT3, PRM1, IGF2R, CD96, PAX5, FCER1G, RORC, SYT17, BLK, CSF2RB, LRP1, IL2RG, JAK2, LGALS3, IRF1, HLA-DRB4, FADD, HLA-DMB, MAP2K2, TMEFF2, IRAK1, CD19, CD180, C2, TIRAP, KLRC1, CXCR3, RELA, NFKBIA, PNMA1, IL19, LYN, TNFAIP3, TNFRSF1A, C9, IRAK4, IL7, IL10RA, MAP3K7, SPN, IL5, SSX4, CASP8, TPSAB1, TNFRSF13C, HLA-DOB, CKLF, CTAGE1, IL3RA, MEF2C, CD163, IFNA7, TNFSF11, CCL17, ICAM4, APP, RORA, IL12A, CT45A1, ATG12, CRP, CD74, PSEN2, ANP32B, MRC1, CFB, CCL7, GZMK, THBS1, THY1, SERPING1, RUNX1, JAML, SYCP1, MAP3K1, OAS3, GZMH, JAM3, IL34, ISG20, CCR2, SIGLEC1, PPARG, CD34, DMBT1, FCER2, TGFB1, TLR4, SMAD3, CEACAM8, HAVCR2, HSD11B1, CXCL9, IL12B, CMKLR1, ITGA4, ITGA2B, IFNAR2, CD9, MIF, CFD, CTSW, MAGEB2, FLT3LG, GZMM, FUT7, IL25, IRAK2, ITGA5, S100A12, PMCH, CD28, CXCL8, IL1A, IL18R1, CSF3R, RIPK2, CD70, PTPRC, S100A8, ITGAX, TAPBP, TRAF3, MSR1, PTGDR2, CREBBP, CCR5, IL21, PPBP, PBK, ICAM3, IFIT2, MAVS, ECSIT, TLR5, FAS, EGR1, SELPLG, ZNF205, KLRF1, CD79A, MAGEA4, NFATC2, C3AR1, TAL1, ITGB3, CD68, LTB, BIRC5, S100B, BAGE, IDO1, STAT5B, IL23A, ITGB4, IL15RA, EP300, CD48, IFIH1, LTK, GZMB, PDCD1LG2, TNFRSF11A, CDK1, NT5E, PLAU, PYCARD, ATG10, GNLY, IL1B, LAMP2, MEFV, CLEC4C, LAMP1, MPPED1, GTF3C1, CXCL13, MASP1, FLT3, C8G, DUSP6, CD1D, STAT2, TNFRSF11B, VCAM1, IL15, ADA, PIK3CD, FOXP3, LILRB2, CD276, ATM, IL27, PDCD1, IL4R, CD99, IL18, MX1, LY96, NOD1, CD7, HCK, ALCAM, TFE3, MME, SBNO2, CCR7, BST1, MICB, MS4A2, STAT4, MUC1, HLA-C, TP53, LY9, PSMD7, IGF1R, CCR1, CYFIP2, C4BPA, COLEC12, SMPD3, SPA17, CD86, CD8A, IL32, TBK1, PIK3CG, CCL15, RAG1, CCND3, LCK, IL1RAP, PSEN1, CD83, TNFRSF17, ITGAL, CD14, KIR3DL2, IRF5, PIN1, CXCL11, PRKCD, TICAM1, ROPN1, PSMB9, TNFRSF1B, IL21R, C1S, MAP2K4, MERTK, CXCL14, NCF4, GATA3, CD4, CDH5, CD81, IL6R, EOMES, IFITM2, CR1, PRAME, CEACAM6, CD200, SIGIRR, PRF1, CX3CR1, CCL26, LAIR2, ATG7, PLAUR, MAPK8, CCL11, SPACA3, TLR2, REPS1, CARD11, LRRN3, SPINK5, MAGEC2, CXCL16, C8B, CCR4, MAGEA3, CCL13, STAT6, CD53, IL10, IL2RA, PSMB8, PRKCE, CCL28, IRF7, CEBPB, HLA-DPA1, BMI1, TGFB2, ST6GAL1, CHIT1, CLEC6A, IL16, TAB1, ATF2, TLR8, IRF2, ADORA2A, IL12RB2, NFKB1, S100A7, TREM1, CD8B, CCL23, SH2B2, SLAMF1, CD59, CHUK, TNFSF13, HLA-DRB3, POU2AF1, MNX1, LILRB3, TNFRSF13B, IKBKE, ETS1, CXCR1, IL13RA2, CD58, CD160, IKBKG, CDKN1A, HRAS, JAK1, MAP3K5, POLR1G, MAPKAPK2, IFNG, IL2RB, APOE, BLNK, ICAM1, BTLA, VEGFA, EPCAM, SH2D1B, CASP1, ICAM2, CCL18, CXCR4, ARG1, RPS6, IL23R, CCL16, ITGA2, MYD88, IFNL1, EGR2, NFATC4, RUNX3, LIF, CXCR2, CCL22, CD24, BCL2L1, CXCL2, TNFSF13B, ATG16L1, ULBP2, IL6ST, LILRA1, IL4, SERPINB2, IL22RA2, CD47, TICAM2, IL36R, CYLD, NEFL, BST2, STAT3, CLEC4A, TCF7, TLR1, CCL25, NFKB2, SEMG1, MFGE8, CD6, SSX1, CLEC5A, FN1, CD46, HLA-DMA, BATF, CD207, CFI, TXNIP, CD63, TRAF2, NCR1, CXCL12, LTBR, USP9Y, TNFRSF8, FPR2, OSM, AMBP, CTSS, IL22RA1, IL11, MAF, KLRG1, CASP3, BCL10, TAP1, CD38, KLRK1, ICOS, TLR3, TANK, NCAM1, CCR6, CREB5, CLEC7A, PDGFRB, BID, PECAM1, MICA, CXCL10, NOD2, CD36, CTLA4, TNFSF8, STAT1, FOXJ1, CD3D, ITGB1, SYK, CD164, F2RL1, IL33R, IFNA17, AIRE, IL18RAP, CDH1, TNFSF4, EBI3, CD84, TOLLIP, NOTCH1, NLRC5, FCGR2A, CD247, IFNAR1, CCL27, ITGA6, MCAM, ITGAM, CLU, TNFRSF10C, CCL5, CCL1, HLA-G, CD80, CARD9, IFNB1, ITGAE, FCER1A, ABL1, ANXA1, CCL8, CXCL6, CCRL2, CD3E, TNF, BCL6, YTHDF2, CD40, TNFSF14, DEFB1, CCR3, TNFRSF18, MR1, ENTPD1, ITCH, ISG15, CD209, MAPK11, IFNGR1, IFIT1, PTGS2, DUSP4, NFATC1, CCL14, F12, TLR6, CREB1, IFI27, IRF8, HLA-DQA1, JAK3, KIR3DL1, CD33, PRG2, CFP, TNFRSF12A, HLA-DPB1, KLRC2, DOCK9, XCR1, CD44, SELE, TXK, IFNA2, TYK2, TRAF6, CD37, DDX43, PVR, C1QA, IL11RA, RIGI, PDGFC, CMA1, CCL2, PLA2G1B, IL24, CD27, FOS, GPI, SH2D1A, CYBB, TNFRSF14, CD40LG, INPP5D, IL17RA, CD1E, HLA-DQB1, POU2F2, MAP2K1, PSMB7, HLA-B, MARCO, LAG3, FYN, LILRB1, LILRA4, IL22, BTK, IFNL2, C6, LY86, CSF3, C5, REL, CTSL, HLA-A, CD1A, SELL, TIGIT, TTK, CR2, ITGB2, IFI16, CX3CL1, KIT, CCL19, CD244, CXCL1, IKBKB, ICOSLG, SMAD2, HLA-E, IL6, TNFRSF9, SAA1, C1QBP, TNFSF15, TLR10, C1R, TNFRSF4, CD5, TLR7, IFI35, TNFRSF10B, ZAP70, IL7R, C7, GZMA, LCN2, GAGE1, SPANXB1, ILF3, MASP2, CXCL3, SOCS1, KLRD1, KIR3DL3, TAP2, FCGR1A, IRF4, MAP4K2, CSF1R, DPP4, CTCFL, CD55, IL5RA, LAMP3, CD1C, TFEB, PSMB10, COL3A1, CASP10, SLAMF7, LTF, CCL3, CCL4, C3, CXCR5, NUP107, RELB, SPO11, HAMP, ELK1, NFATC3, CAMP, TNFSF10, NOS2, LILRA5, BAX, NRP1, ABCB1, MAPK3, SLC11A1, IL17RB, IL1R1

Column: Table_2.XLS-Supplementary_Table_2_Pathways-Gene
Caption: In addition, Ingenuity Pathway Analysis revealed that **2**  Click here for additional data file
Genes (720): PLA2G3, RAF1, HNF1A, ID1, NOTCH3, WNT2, GADD45B, PTTG2, IFNA7, PRKCA, TBL1XR1, CASP7, H3C10, TSC1, TTK, PCNA, BCL2, BCOR, GATA1, SMAD3, ETS2, HRAS, IDH1, BMP7, LIG4, SHC3, NFKBIZ, EIF4EBP1, KRAS, DLL1, FOSL1, IL1RAP, RAC1, POLD4, RFC4, WNT16, BCL2A1, TLR2, CALML5, LAMA5, GNAQ, BRCA2, MAP3K12, PLCE1, CDK6, PLA2G10, ETV7, CBL, CD14, IL1A, TNFRSF10C, NTF3, HDAC11, CDK2, NUMBL, FAAP24, LAT, TLX1, GNG12, LAMC2, FGF12, NF1, CARD11, MYB, TLR4, RPS6KA6, FGFR3, BMPR1B, MFNG, IGF1R, FZD7, THBS1, MAP2K1, MECOM, TCF7L1, SGK2, CHEK1, GPC4, RAC2, IL5RA, IL12RB2, MPL, GATA3, H3-5, BMP8A, GRIA3, SFRP2, CACNG1, NR4A3, IL19, BAD, GZMB, FZD9, PAK3, FUT8, ETV4, FOXO4, KMT2D, POLR2D, ATR, FEN1, PPP2R1A, SIN3A, GDF6, RAD21, PTPN11, CAPN2, CASP8, CDKN1C, VEGFC, MAPK3, FLT3, RET, SETD2, ASXL1, SKP1, DUSP5, CREBBP, IL15, COL4A3, FGF18, CASP9, COL1A1, CCNE1, IRAK3, BAP1, SFRP1, HELLS, ID4, TNFSF10, HDAC6, DDB2, COL3A1, KDM5C, AKT2, PDGFC, CDK4, FZD10, FGF19, RAD52, COL6A6, PTCRA, CDH1, POLR2H, ITGA3, TIAM1, DUSP4, RAC3, LTBP1, FST, PLA2G2A, JAK2, PIK3CD, SP1, CHAD, FLT1, MAP2K4, CACNA1D, IL1R1, CD19, FGF5, CASP10, DUSP2, TNF, ARNT2, FN1, FANCC, MCM5, COL1A2, RBX1, LEF1, FZD2, FGF7, PLCG2, GADD45A, RIN1, HDAC4, CDC14B, FZD8, PLA2G4E, NOS3, DTX3, XRCC4, DUSP6, HGF, CALML3, GLI3, RPA3, ITGB7, CSF3R, MAPK8IP1, SFN, RXRG, SMARCB1, SPRY4, TFDP1, IL22RA2, NPM2, JAG2, SOCS1, CCNB1, MLF1, CACNB3, COL11A2, PDGFRB, WIF1, CHEK2, IBSP, BAIAP3, CIC, NF2, IL23R, PRKDC, FGF22, FZD3, CAMK2B, MAPK8IP2, PBRM1, FANCE, H3C2, LAMA3, SOX9, IGF1, BNIP3, IL13RA2, TNR, WNT5A, ID2, ANGPT1, RRAS2, DTX1, CDC25B, RAD50, FLNC, BRCA1, LEFTY2, NOG, CBLC, PIK3CA, SHC2, CACNA1H, RASAL1, PDGFD, CACNA1G, TNN, AFDN, CDKN2C, CACNG4, ITGA9, DKK1, MAP3K20, HES5, RPS27A, PPP3CA, NUPR1, OSM, MAPT, PRKACB, CACNB2, DDIT4, U2AF1, IL22RA1, GATA2, MAP3K14, HHEX, STAT1, LRP2, MAP2K2, IL20RB, CCND2, TNFRSF10D, MYD88, HSPA2, PRMT8, LFNG, GNG4, FANCG, CACNB4, PIM1, PHF6, CCNO, GADD45G, TNFRSF10B, MSH6, IL12A, HOXA11, STAT3, CEBPA, MDC1, CDC14A, DAXX, CACNA2D3, RB1, NFKBIA, PPARG, IFNA2, ITGA7, GTF2H3, SETBP1, HDAC5, ENDOG, MAPK1, ALK, SIX1, ACVR1C, CSF2, ALKBH2, IL2RB, GSK3B, FGF1, EGFR, PRDM1, MAPK10, PIK3R1, CDKN2A, NSD2, MCM4, IL10, FGF11, WNT4, TNC, PIK3R2, KITLG, SMO, DTX4, NTHL1, CALML6, CACNA2D2, FANCF, IRAK2, B2M, JAG1, FANCA, TMPRSS2, PPP3R1, ITGB8, ITGA8, RAD51, STMN1, NOTCH2, BMP4, FGF10, FANCB, ITGB3, CASP12, ITGA2, PRKAR2B, PPARGC1A, NFKB1, EFNA2, PPP3CB, IL7, SPP1, EZH2, NODAL, MCM2, BID, EPHA2, CCNB3, CNTFR, FLNA, THEM4, RNF43, TGFB2, IL1B, APC, TSLP, POLR2J, PLAT, WNT6, CREB3L4, RASGRP1, IL12B, LEPR, GNGT1, SMAD2, LAMA1, COL5A1, PDGFB, MDM2, CDC7, HDAC10, FAS, PPP3R2, COL4A4, NBN, NRAS, PLAU, SYK, CDKN2B, CDC25A, SMC1A, RUNX1T1, PPP3CC, SMC3, JAK1, PTCH1, AXIN1, BMP6, MAP2K6, CDKN1B, PRKAR2A, ITGB6, FUBP1, ACVR1B, AMH, SOST, COL27A1, STK11, COL24A1, LIFR, EYA1, H3-3A, BCL2L1, VEGFA, FGFR2, MAD2L2, SF3B1, RELA, PRL, MYCN, DKK2, ALKBH3, FGF14, BRIP1, INHBA, GNG7, FGF8, GNAS, ARID1A, NSD3, WNT10A, HHIP, IL2RA, PITX2, PGF, POLE2, ITGB4, HOXA10, SMC1B, HES1, HSPB1, H3C8, IKBKB, MAP3K5, GRB2, JUN, LAMC3, CSF1R, APH1B, PRLR, NOTCH1, BIRC3, CCND1, IFNG, HDAC2, FBXW7, HOXA9, IL3, ZIC2, KAT2B, VEGFD, SPRY2, FGF17, TNFAIP3, GHR, FOS, CACNA2D4, FGF21, ARID1B, BMP5, RFC3, MLH1, HSPA1A, KMT2C, SMARCA4, CACNA2D1, PML, SMAD4, CDKN2D, TNFRSF10A, RASGRP2, ATM, HSP90B1, TSPAN7, H2AX, IL1R2, FGF2, SOX17, CUL1, COL2A1, WEE1, SMAD9, COL5A2, PBX3, IDH2, CHUK, SHC1, MLLT3, VHL, DLL3, AXIN2, FGF20, MAP3K1, IL7R, HPGD, SOS1, PPP2R2B, UBE2T, EFNA5, POLD1, WNT3, FGF16, CCNA2, KDM6A, DNMT1, BAMBI, MMP9, PLA2G4F, IKBKG, PTPN5, MNAT1, IL24, CCR7, PLD1, RHOA, MCM7, EPOR, COL4A6, SPOP, FGFR1, CDC25C, CACNA1C, TGFB3, MAPK8, MEN1, STAT4, XPA, NR4A1, WT1, SPRY1, CCNA1, FGF4, E2F5, LEP, SIRT4, BDNF, CDC6, HSPA6, PROM1, NKD1, PTEN, FGFR4, NGFR, CACNG6, FGF13, MMP7, WNT7A, ERBB2, CASP3, NCOR1, TGFBR2, MAPK9, DNMT3A, TPO, JAK3, MMP3, PBX1, ETV1, IL11RA, ZBTB32, BMP2, IFNA17, DUSP8, WNT5B, PTPRR, WNT11, NSD1, NASP, AKT1, IL23A, LIF, EP300, PRKACA, SUV39H2, COL4A5, PRKX, FASLG, ATRX, PLCB4, NTRK1, BIRC7, IL11, CREB5, SKP2, FOXL2, CD40, HDAC1, EFNA3, POLB, PLA2G4A, RASA4, E2F1, PRKCG, MAPK12, CCND3, CREB3L1, EFNA1, TGFB1, ITGA6, IL6, NGF, COMP, IL13, RASGRF1, PDGFA, CACNA1E, TP53, CSF3, GRIN2A, BRAF, PIK3CB, ZBTB16, ERCC6, PAX5, CLCF1, TRAF7, INHBB, RUNX1, MUTYH, RASGRF2, SOS2, AKT3, SOCS3, IL6R, PRKAR1B, ARID2, SRSF2, BAX, WNT7B, PRKACG, NFATC1, CRLF2, MET, SSX1, WNT2B, DDIT3, IGFBP3, SFRP4, PLCB1, MAP3K8, PIK3R5, THBS4, GNA11, MSH2, LEFTY1, PAX8, IL20RA, TSHR, MYC, AMER1, DKK4, COL11A1, CXCL8, FGF9, AR, IL3RA, EGF, SOCS2, HMGA2, CDKN1A, FANCL, ACVR2A, GAS1, IRS1, PPP2R2C, PIK3R3, LAMB4, FGF23, MPO, PLA1A, PLA2G4C, MED12, RELN, NFE2L2, PCK1, PPP2CB, CTNNB1, CXXC4, CCNE2, STAG2, KLF4, MTOR, NPM1, DLL4, UBB, WNT10B, ERCC2, PRKCB, EPO, CYLD, GLI1, HMGA1, TCF3, PDGFRA, PIK3CG, MAP3K13, RPS6KA5, TET2, PRKAA2, MAML2, DUSP10, MGMT, CEBPE, LAMB3, NTRK2, PKMYT1, KIT, ABL1, SHC4
